Gene lists read by software from the paper's tables and supplementary files (Rummagene). Names were converted to human gene symbols, whatever the organism studied; row order is not kept.

Genes (8): MT-ND2 MT-ND4 MT-ND3 MT-ND4L MT-ND5 TWF1 MT-ND6 MT-ND1
Column: WJCC-10-205.nxml--Unnamed_0
Caption: 34 evident mutations in the mitochondrial genome compared with the revised Cambridge consensus sequence (NC_0**1**)  Summary of mitochondrial DNA variants in two Chinese families with deafnessD-loop12S rRNA16S rRNAND1tRNAIleND2CO1A6CO3ND3ND4LND4ND5ND6Cytb

Paper: PMC8727281
